Source: Rummagene, which extracts columns of genes from supplementary tables. Genes are given as human symbols even where the study used another organism, and not in the table's order.

Genes (34): THRB, MMP14, AURKA, ADAM17, ALOX5AP, TYR, APP, TLR9, CSF1R, BRAF, CXCR2, ABCC1, AURKB, CA2, TOP2A, AKT1, TOP1, GSK3B, WEE1, EGFR, STAT3, CA9, NFE2L2, SERPINE1, EP300, BCL2, CHEK1, ALPL, RPS6KB1, MAOA, RAF1, MMP13, AGTR1, PTGS1
Column: BMRI-2025-4318115.nxml-Table_2-Common_name

Paper: PMC12649822
